Gene lists read by software from the paper's tables and supplementary files (Rummagene). Names were converted to human gene symbols, whatever the organism studied; row order is not kept.

Genes (127): ABCB1, ACSL1, ACSL4, ADH1A, ADH4, ADH6, ADH7, ADIPOQ, AKT1, ALAS2, ALDH1A2, ALDH1A3, ALDH3A1, ALDH3B1, ANGPTL4, ANXA1, AOC2, AOC3, APOA1, BCAT1, BCAT2, CASP3, CASP8, CCNB1, CCND1, CDK1, COX10, COX5A, COX6A2, COX6C, COX7A1, CPOX, CSNK2A1, CXCR4, CYP1A1, CYP1A2, CYP1B1, CYP2A13, CYP2B6, CYP2C18, CYP2C19, CYP2C8, CYP2C9, CYP2D6, CYP2F1, CYP2J2, CYP3A4, CYP3A5, DGAT2, DRD2, DRD3, EGFR, EPRS1, ERBB2, F2, F2RL1, F9, FADS2, FECH, FTL, GCG, GNRHR, GUCA1A, HIF1A, HK1, HK2, HK3, HKDC1, HRH1, HSP90AA1, KALRN, LARS1, LARS2, LCK, LPL, LTA4H, MAOA, MAOB, MAPK8, MASP1, MASP2, MCL1, MMP9, MPO, NAT1, NAT2, NOS3, NPY1R, NQO1, NR1I2, OAT, OPLAH, OTC, OXT, OXTR, PCLAF, PLA2G4A, PLIN1, PNPLA2, PNPLA3, PNPLA4, PPARA, PPARGC1A, PPOX, PPP3CA, PRKCA, PRKCG, PRL, QRFPR, RPS6KA1, SLC6A14, SLC6A15, SLC6A18, SLC6A19, SP7, SULT1A1, SULT1A2, SULT1A3, SULT1C2, SULT4A1, TACR1, TNF, TNFSF11, TP53, UGT1A3, UGT2B7, VEGFA
Column: 8831937.f1.docx-0-TARGETS
Caption: Supplementary Table S1: the entire ingredients and genes list of CoTOL  Click here for additional data file

Paper: PMC7775141
